Paper: PMC4561224
Source: Rummagene, which extracts columns of genes from supplementary tables. Genes are given as human symbols even where the study used another organism, and not in the table's order.

Column: v1.xml-Table_2-Gene
Genes (7): HTR1A, HTR1B, HTR2A, HTR3B, TEAD1, TPH1, TPH2
